Paper: PMC12693674
Gene lists read by software from the paper's tables and supplementary files (Rummagene). Names were converted to human gene symbols, whatever the organism studied; row order is not kept.

Column: materials-18-05297.nxml-Table_1-Sample
Genes (7): ADCY1 ADCY2 ADCY3 ADCY4 ADCY5 ADCY6 TRPV1
